Paper: PMC7380276
Source: Rummagene, which extracts columns of genes from supplementary tables. Genes are given as human symbols even where the study used another organism, and not in the table's order.

Column: peerj-08-9422-s006.xlsx-PCGs-Table_S1_Univariate_Cox_regression_analysis_of_PCGs_lncRNAs_and_microRNAs_in_the_training_set_n_200
Caption: 785 PCGs, 5 lncRNAs and 34 microRNAs that were significantly associated with patients’ OS (**Table S1**)  Univariate Cox regression analysis of PCGs, lncRNAs and microRNAs in the training set (n = 200)  Click here for additional data file
Genes (778): NIPSNAP3A, ARSK, SLC20A1, EPHB6, TCF7L2, STRN3, C19orf12, TGFB1I1, CDK18, SAMD13, IL23A, TRAFD1, TMEM17, MYLIP, ZNF524, DENND2D, PLAGL1, EFNB2, CAPN2, LRRC37A3, OXCT1, PPFIBP2, BATF, GPRC5C, HEYL, HCN3, CKAP5, PPP2R2B, HMMR, TBC1D8B, ZNF700, DIPK2A, UNKL, SEMA4D, TRPT1, FAM114A1, ANXA1, DCBLD2, CD7, PRMT6, CYP51A1, INPP1, HEATR5A, NUP205, ANKRD12, PCLO, SKAP1, MYC, GCA, CMTM6, THBS2, HERC3, MRFAP1L1, PPP2R3B, ARHGAP27, ZNF248, AGAP1, ZNF577, ARL4C, PFKM, GTF3C4, PCSK5, DNAH1, ZNF814, PATZ1, IQGAP1, PVR, ALDH1A3, ZNF33B, OLFML1, GRK5, CHL1, PTGER3, CLIC3, FAR2, LFNG, SMAD6, PASK, RETSAT, CASQ1, SLC66A3, MTMR9, RNF44, GEN1, PTPRG, UNC5CL, TMEM109, PTMS, CASP4, PPP2CB, AOC2, NIBAN2, SLC75A1, EBF1, CD36, FBN2, MFSD2A, MFAP5, AHI1, ETV7, HMGCR, CEP192, NTN1, NAP1L2, MUC4, ADAM17, KCNK6, CCDC134, SH3BP2, NFIC, ANLN, ZNF91, KCTD13, OAS1, RNF128, AGER, KCNE4, APLP1, DCLK1, SH3YL1, ADRA2A, ZAP70, MCF2L, EIF3C, GCH1, CRYAB, GOLGA7B, PNKD, TCIRG1, PPM1J, ZNRF1, PLA2G2F, TTLL3, ZNF518A, MAP1A, PCYOX1, SRC, CTSH, C12orf75, SPAG4, PRMT3, KLF6, TBX3, LRRC59, PDLIM2, TRIB3, TTLL7, MTHFSD, GPR39, RSPH3, PLEKHA6, FGF1, USP25, ARSD, RHOJ, ZNF708, ASCL2, KIAA1328, DSTN, ATP1A1, DNMBP, B3GNT5, TALDO1, NFKBID, ANKRD39, POU5F1, SLC7A1, G2E3, LRRC32, ARRDC2, PINX1, ATG2B, TPPP3, S100A10, HOXB5, SLC25A30, MAP2K6, PCGF3, SYT15, IL2RB, RASAL2, PHLPP2, RPP21, PDCD6, DEGS1, SLC6A11, GPR160, EIF4EBP1, PEPD, SSBP2, CCNJL, RCOR3, SARM1, ZNF44, MAPK8IP3, TIMM8B, TRAF5, CDH2, ASS1, MPZL3, TRIM62, CD3D, POLR3D, PRKCQ, N4BP2L1, NME1, LONRF3, HPSE, SPAG9, GPRASP2, BTG2, CCPG1, SFT2D2, CASD1, INO80E, MOV10, PRR16, SIGMAR1, NFKBIE, ACSL5, APOL2, GXYLT1, MESP1, PPARD, ZNF345, ZFP14, USP31, DRAM1, BNIP3L, EMP1, POLD2, CYTH2, C19orf25, BCL2L14, AMIGO2, BHLHE41, PRKCD, POFUT3, DFFB, SLC45A3, SPARC, ZDHHC23, AKAP7, PEX16, KIF21B, GBP4, SPOPL, XG, BEND5, UTP14C, ELMOD3, DACT1, KCTD3, APOL4, STEEP1, MPI, GAS2L1, RAB6B, CARHSP1, LY75, P4HA2, VWF, EXTL3, TPST1, SGMS2, TMLHE, DTNBP1, TAF1C, PCGF2, TPK1, KCTD9, IFNGR2, XPC, PARP4, ZNF136, RNFT1, NFAT5, GMFG, EGR3, IARS1, SPATA18, ALOX5, TCF4, METRN, TEX2, TRIM38, LRRC42, APOL1, GTF2H3, CNOT6L, GCSH, MTSS2, DEPDC5, TRAF4, BLCAP, DARS2, AHNAK, SLC25A15, ACOT13, EFHD2, PHGDH, SLC23A2, MLLT6, FKBP14, USF1, BEND6, DPP8, CARD11, AKNA, PIAS3, GMIP, IFT122, EHBP1, PRKCH, UCHL5, CD40, HSPB6, FGR, PROS1, PNKP, ZNF182, TAPBPL, SCRN1, CYP1B1, MDK, CALD1, IRF1, XDH, USP35, DUSP14, EFEMP1, PIK3C2B, ZSCAN16, GNA11, STAT5A, TAF4B, C4orf33, SBNO1, PTGER4, SLC25A34, HSPA4L, FKTN, LPL, TEK, ITPRID2, GNPDA1, REPIN1, PRELP, GABBR1, HLTF, DCLRE1C, TRIM8, KCNAB2, FSCN1, ARHGAP25, CROCC, CXCL12, KLHDC4, SLC7A8, AOC3, NTF4, DAGLA, SCNN1G, DSEL, KDM5D, CTSS, GSTCD, PRTFDC1, IPCEF1, DUSP2, CACNB3, ZGLP1, IRF3, ELMO3, ZNF565, LCAT, SHISAL1, S1PR4, FANCL, HYCC1, CCRL2, TSEN2, B3GALNT1, PCDHB8, PSMB10, GPHN, DZIP1, RAB3IL1, BTN3A3, NPM1, PDGFRA, ADAM12, LCK, FCSK, MBD6, MAMSTR, PPT2, EIF4A2, RRM2, FCHSD1, DOK7, HEATR3, NLRP1, OSBPL7, CD3E, CEP135, CDK3, SERPINB2, SLC26A1, CAPN5, PVRIG, MAN1B1, SLC41A2, ARHGDIB, WDR4, ZFY, ADAMTS12, ZNF48, POLR3G, ZNF784, FITM2, MDM4, CUL9, STXBP4, SCN4B, ZDHHC9, ST7L, KLHL3, LIPT1, POSTN, THOC3, PLEKHF1, ZNF76, SPOCD1, KRT222, HOXB4, SPARCL1, ZNF226, ARSB, ZNF276, CYP4F12, HMGN3, NRARP, ATP2A3, ARHGAP26, FLNC, SERPINA3, HYAL3, FAM89B, SLC25A28, MCM3, PIN4, NOPCHAP1, PDZRN3, CCNYL1, SHFL, ACSF3, KRT14, TMEM132A, PRMT5, NFYA, PLOD1, ID2, L2HGDH, EPDR1, ALPK1, PSMB8, ZHX3, GK, TMEM229B, SUMF2, CERK, ZNF610, BTN3A1, BARX2, XPOT, SPOCK2, MAP7D3, RBM11, PRR11, PYGL, ALG10, NLE1, STMN3, MAPK12, APOBEC3G, PTPN18, HHIPL1, ZNF709, POLR1H, CLDN15, EGFL6, DUSP3, SHLD1, CDH11, IL4R, GAMT, SLC31A1, GAPDH, PEX26, HECTD1, ACACA, DHRS4, IFRD2, SULT1A3, LYPD6, SPRR1B, AGAP6, TUBB2A, PARP12, UCHL1, OGFRL1, FADS1, PILRB, TRPS1, MAGI3, TRPV1, CNTNAP3, CCDC107, C17orf67, PRDX4, ZNF513, UNC119, HEXD, WDR6, CCNL1, ZNF808, MBOAT2, SUCLA2, HSPA8, PCDHB7, CCNL2, SLC38A12, OSBPL10, NEBL, CERCAM, TRIM14, ITIH4, RAD1, NIPBL, KCTD21, GPR35, BTN2A2, SHC3, EPPK1, POLB, S1PR1, CD96, MAP1B, GBA2, MUC15, PIK3IP1, OGFR, ARHGAP5, ST3GAL6, PTPN6, SRPK1, CNN1, ZMAT3, MAP3K8, C1QTNF6, MIPEP, SH3D19, NDUFS1, PGBD2, EFNA3, LTBP2, ZNF768, ZNF175, RRBP1, ENDOD1, ESRRA, ENTPD2, EFR3A, COL4A2, SOX2, KLHL36, CHMP4C, ESRP2, SIGIRR, KREMEN2, CDC42EP1, CAP2, TREM2, NTN4, TMEM163, BICC1, SPG7, NFE2L3, IPO7, SLC30A4, POLA2, COL5A2, MMP15, TNFRSF14, SFXN4, STAMBPL1, FLRT2, BRD9, SEMA3D, MAP2, LYSMD3, PSENEN, FGFBP1, ATF7IP2, LAT, ABCC9, RAB43, SIDT2, ZNF302, ZNF862, PCDHB10, CPEB2, IL17RE, SMPDL3B, LAMA2, THOP1, TMC7, HSH2D, SPTBN2, ZNF260, FBXL16, ITPRIP, SETMAR, STAC3, CD2, FAM171B, ZNF529, PBX4, DTX1, B4GALT5, RBBP4, PLS3, COL14A1, TSPAN15, HOXB7, MEGF6, CYB5B, U2AF1L4, ALDH1L2, LRATD2, PHIP, PCMTD2, TAPBP, HPS3, RHBG, PRELID2, SLC2A6, REXO2, PTPRR, EPN2, GPR4, CHCHD5, MARCKSL1, ANP32B, FHOD3, TMEM37, SOCS6, GBP3, GULP1, ERC1, CCNB1, TGFB3, TCFL5, KLHL29, ESYT2, MTHFD1L, COL3A1, FAM76B, SLC13A3, MTHFD2, UBE2V2, RILP, PSMD5, SPTLC2, LDLR, CAD, TBKBP1, CLK4, IL9R, OTULINL, NLN, RBM10, AIMP2, CDK10, URB1, METTL4, IDUA, CAV2, RGMA, IL7, SH2B1, ZNF493, RNF166, MLKL, HOMER2, IARS2, PID1, SAMD8, TMEM219, DOCK8, PSME1, FA2H, ZNF195, STAP2, RGMB, LCA5, EGFR, FAM111A, UBA7, SEPTIN1, PSCA, CNPY3, ANXA5, WNK1, NEK9, PPP2R3A, C1RL, SAMD12, CCNT2, MLF1, ERAP1, ZNF600, ADAMTS13, PSME2, NRN1, KCNK5, ZNF43, VCL, HEY1, RAD9A, C1orf226, SNX29, RAB4B, SUFU, LIG3, TIA1, BLTP3B, SBF2, FCGRT, HOMER1, ZNF860, PHKG2, ITGB7, CCDC28B, PCDH18, ZNF446, ZNF793, SFN, MTHFR, ANKRD34A, ZNF33A, GSDMD, ZRSR2, SVIL, OPN3, S100A1, PCDHB11, CD109, TNNT1, GATA2, CES2, RPL17, ENPEP, ZNF296, TRANK1, CDC42SE2, RAB20, POC1A, CSAD, CHKA, FKBP10, ZNF365, CAMSAP1, BTN3A2, ZNF614, LEPROT, KDELR3
